Paper: PMC8436105
Gene lists read by software from the paper's tables and supplementary files (Rummagene). Names were converted to human gene symbols, whatever the organism studied; row order is not kept.

Column: ijmsv18p3425.nxml--Gene_Symbol
Caption: in the magenta module (Figure 7D). These 28 hub genes are listed in Table **3**  The common hub genes of WGCNA and PPI analysis in the blue and magenta modulesGSACTG2C1RCDH3CLUCOL8A1GATA6HOXC6LMOD1MYH11MYLKMYOCDPROS1SERPING1TAGLNTHBS1THBS2ABCC8COL4A6COL5A3CXCL13CYP2E1CYP4B1DKK1FSTL3KLF4NR4A2PROK1WDR27
Genes (28): ABCC8, ACTG2, C1R, CDH3, CLU, COL4A6, COL5A3, COL8A1, CXCL13, CYP2E1, CYP4B1, DKK1, FSTL3, GATA6, HOXC6, KLF4, LMOD1, MYH11, MYLK, MYOCD, NR4A2, PROK1, PROS1, SERPING1, TAGLN, THBS1, THBS2, WDR27
